Gene lists read by software from the paper's tables and supplementary files (Rummagene). Names were converted to human gene symbols, whatever the organism studied; row order is not kept.

Genes (13): BBS5, CASZ1, DGKB, IL6ST, ITGA1, LRRC72, MYO1A, NWD1, TECTA, TEX13B, VWDE, ZBTB10, ZNF831
Column: JEM_20191306_TableS1.docx-0-Gene
Caption: gnomAD, or 1000 Genomes. No other genetic variants in family A explained the phenotype (**Table S1**)  lists rare sequence variants identified using whole-genome variant analysis in family A (quadro) and whole exome variant analysis in families B and C (trios)  Click here for additional data file

Paper: PMC7062520
